Source: Rummagene, which extracts columns of genes from supplementary tables. Genes are given as human symbols even where the study used another organism, and not in the table's order.

Genes (30): PDCD2L SERF1A MTDH DYNC1LI2 KRABD4 KLHL28 MKRN3 NAGK JPT1 POC1B-GALNT4 SNX16 ATG12 ANKRA2 DLGAP1 ENPP5 GAN B3GNT5 RBAK GPR137C EED CNRIP1 SERF1B ZBTB7A CTDSPL HTR1F PDCD1LG2 MEIOB FGL2 OSBPL3 MAP3K2
Column: pone.0210400.s001.docx-0-Unnamed_0
Caption: known as MEKK2; apoptosis-related gene PDCD2L; and immune-related gene PDCD1LG2 (also known as PD-L2) (**S1 Table**)  The predicted target genes of miR-30d, miR-181b, and miR-93.(DOCX)  Click here for additional data file

Paper: PMC6322780
